Paper: PMC6701927
Source: Rummagene, which extracts columns of genes from supplementary tables. Genes are given as human symbols even where the study used another organism, and not in the table's order.

Column: elife-44656-supp4.xls-Sheet3-Unnamed_0
Caption: is no direct interaction between TRF1 and PRC2, at least in this experimental setting (**Supplementary file 4**)  TRF1 does not interact with SUZ12.Mass spectroscopy of protein complexes immunoprecipitated with an anti-GFP antibody in Terf1GFP/GFP, Terf1+/GFP and Terf1+/+ iPS cells. The table shows the 64 proteins that showed co-immunoprecipitation in both Terf1 GFP/GFP and Terf1+/GFP cells but not in Terf1+/+ cells. Note the presence in this group of proteins of different components of shelterin, namely TPP1 (ACD), RAP1 (TERF2IP), TRF1 (TERF1), TIN2 (TINF2) and POT1, but not the presence of SUZ12. Related to Figure 2
Genes (61): ABCE1 ACD ALDOA BOP1 CIRBP CNBP CPSF2 CRKL CTC1 DNAJC8 DPH6 EIF1AY EIF2S2 EIF3B FKBP4 GAR1 GPX1 HMBOX1 HNRNPLL HSPE1 ISY1 LARP7 LSM12 MAD1L1 MAD2L1 MNAT1 MRI1 MSTO1 NSMCE2 PAICS PHGDH PIN1 POLR2H POT1 PPM1G PPP1R10 PRDX6 PUM1 RAE1 RBM4 SAFB SAP30 SPRR2A SRRM1 SRSF2 SUGT1 SUPT16H SUPT4H1 TERF1 TERF2IP THOC6 TIMM13 TINF2 UBE2N UBE2V1 UBL5 UCHL3 VPS35 XAB2 XPO1 YBX1
